Gene lists read by software from the paper's tables and supplementary files (Rummagene). Names were converted to human gene symbols, whatever the organism studied; row order is not kept.

Genes (12): FBN2 GAA TBX1 ATM AGA CGA GCA TSHZ1 TGM2 PCYT1A ITGA2B GLS
Column: 41598_2018_Article_37889.nxml--Anti_codon
Caption: The complete sequence of the mitochondrial genome of N. samayunkur (accession number MF99**1**)  List of annotated mitochondrial genes of Neohydatothrips samayunkur and its characteristic features—GACCGAGGAAAAAACGAAATCTACTGAATGTTCCTAACACAACCAGCACACGTATCATGCTTAAGA

Paper: PMC6336932
